Paper: PMC6652202
Gene lists read by software from the paper's tables and supplementary files (Rummagene). Names were converted to human gene symbols, whatever the organism studied; row order is not kept.

Column: v1.xml-Table_1-Protein
Genes (8): CDH1, CDH5, ITGA1, ITGA6, KRT7, MMP9, PECAM1, PSG1

Column: v1.xml-Table_2-Protein_markers
Genes (5): AFP, ENG, FLT1, PAPPA, PGF

Column: v1.xml-Table_3-Gene
Genes (15): AMBP, CD83, CDH1, CDH5, CSF1, DDX39A, FGF23, HLA-G, ITGA6, KCNQ1, KRT7, MMP9, RBM15, TLR1, TRPC7

Column: v1.xml-Table_4-Gene_ID
Genes (22): ACTC1, AGTRAP, ALOXE3, APOC2, AURKA, B3GALNT2, CD83, CHAF1A, CLU, COMMD4, CSHL1, FBXO11, FMNL2, HNRNPU, LPAR2, MBD2, MPZL1, PFKFB3, PLCG1, PRP4K, PRR14L, RNF19A
